Paper: PMC7827351
Gene lists read by software from the paper's tables and supplementary files (Rummagene). Names were converted to human gene symbols, whatever the organism studied; row order is not kept.

Column: cells-10-00136.nxml--Mitotic_Kinesin
Caption: KIF3B, KIF11, KIF20B, and KIF23 act in both axons and dendrites (**Table 1**)  Mitotic kinesins and their known functions in post-mitotic neuronsKIF1CKIF2AKIF3BKIF11KIF15KIF20BKIF23
Genes (7): KIF11 KIF15 KIF1C KIF20B KIF23 KIF2A KIF3B
